Paper: PMC6978517 (part 2 of 6)
Source: Rummagene, which extracts columns of genes from supplementary tables. Genes are given as human symbols even where the study used another organism, and not in the table's order.

Column: 41467_2019_14262_MOESM4_ESM.xls-Up-regulated_genes-Unnamed_2
Caption: while 306 transcripts were significantly downregulated in the same three cell types (FDR < 0.0**1**)  Supplementary Data 1
Genes (2460): AAAS, AARS1, AARSD1, AASDH, ABCA10, ABCA5, ABCA9, ABCB6, ABCD4, ABHD10, ABHD14A, ABHD17A, ABHD3, ABL2, ABLIM2, ABRAXAS2, ACAD10, ACADS, ACAP2, ACBD3, ACBD5, ACBD6, ACKR3, ACOT1, ACOT2, ACOT9, ACOX3, ACSF2, ACSS2, ACTB, ACTC1, ACTG1, ACTR5, ACTR8, ACVR1, ACYP1, ACYP2, ADAM11, ADAM9, ADAMTS1, ADAMTSL3, ADAMTSL5, ADARB1, ADARB2, ADAT2, ADCK5, ADCY6, ADCY7, ADGRA2, ADGRG1, ADGRG3, ADGRL1, ADH5, ADIPOR2, ADM2, ADORA2A, AEBP2, AFDN, AFF3, AGAP4, AGFG1, AGL, AGO2, AGO4, AGPAT4, AHCYL1, AKAP17A, AKAP8L, AKR1A1, AKR1C1, AKR1C2, AKR7A3, AKR7L, ALAS1, ALCAM, ALDH1B1, ALDH5A1, ALDOC, ALG10B, ALG12, ALKBH2, ALKBH6, ALPK1, ALS2CL, AMER1, AMFR, AMH, AMN1, AMPD2, AMPH, AMT, ANAPC11, ANKDD1A, ANKH, ANKRA2, ANKRD10, ANKRD13C, ANKRD28, ANKRD29, ANKRD36, ANKRD52, ANKRD9, ANKZF1, ANO6, ANO8, ANTXR2, ANXA5, ANXA6, AOC2, AOX1, AP1M1, AP1S2, AP3M2, AP3S1, AP3S2, AP4B1, APBB2, APBB3, APH1B, APOBEC3F, APOC1, APOLD1, APOM, AQR, ARF4, ARFGAP1, ARFGAP3, ARHGAP11B, ARHGAP19, ARHGAP29, ARHGAP31, ARHGAP33, ARHGEF10, ARHGEF10L, ARHGEF25, ARHGEF28, ARHGEF40, ARID3A, ARID3B, ARID5A, ARL1, ARL10, ARL13B, ARL2BP, ARL5B, ARL8B, ARMC1, ARMC2, ARMC5, ARMC9, ARMCX3, ARMCX6, ARNT, ARPC5, ARRB2, ARRDC4, ARSB, ARSG, ARSJ, ARSK, ARTN, ARVCF, ASAH2B, ASAP3, ASB1, ASH2L, ASIC3, ASMTL, ASPH, ASPM, ASPNAT, ASPRV1, ATAD5, ATAT1, ATF3, ATF4, ATF7, ATG12, ATG14, ATG16L2, ATG4B, ATG4C, ATG9A, ATN1, ATP11C, ATP1A1, ATP23, ATP2A1, ATP6V1B1, ATP6V1E1, ATP8B2, ATP8B3, ATXN1L, ATXN2L, ATXN7L2, AVPI1, AXL, B2M, B3GLCT, B3GNT9, B4GALNT1, B4GALNT4, B4GALT6, BACC1, BACE2, BACH1, BAMBI, BAP1, BARD1, BASP1, BATF3, BBS12, BBS2, BBS4, BBS5, BBS7, BCAT2, BCL2L2-PABPN1, BDKRB1, BIN1, BIVM, BLM, BLMH, BLOC1S6, BLTP1, BMERB1, BMP1, BMP2K, BMP6, BNIP2, BNIPL, BOD1, BPNT2, BRD1, BRF1, BRICD5, BTAF1, BTBD19, BTBD3, BTBD7, BTD, BTG3, BTN3A2, BTN3A3, BUB1B, C14orf119, C16orf46, C18orf54, C19orf38, C19orf44, C1QL1, C1QL4, C1QTNF3, C1orf159, C1orf174, C1orf198, C1orf21, C20orf96, C22orf23, C22orf39, C5orf15, C5orf24, C5orf46, C6orf89, C9orf72, CA12, CA5B, CABIN1, CABLES2, CABYR, CACNB1, CACNG4, CACTIN, CALCOCO1, CALML4, CAMK2N1, CAMKK2, CAMTA1, CAPN10, CAPN6, CARD16, CARD8, CARM1, CASC3, CBFA2T2, CBFB, CBLB, CBX2, CBX4, CBX5, CBX7, CBX8, CCDC117, CCDC12, CCDC124, CCDC14, CCDC159, CCDC183, CCDC28A, CCDC40, CCDC43, CCDC50, CCDC59, CCDC68, CCDC71, CCDC77, CCDC78, CCDC9, CCDC9B, CCHCR1, CCL28, CCL7, CCN1, CCN2, CCNA2, CCNY, CCP110, CCPG1, CCR1, CCR10, CCR3, CCSAP, CCT8, CD276, CD302, CD55, CD63, CD83, CD99L2, CDADC1, CDAN1, CDC23, CDC25C, CDC42EP1, CDC42SE1, CDC7, CDH11, CDH26, CDHR4, CDIP1, CDK10, CDK11A, CDK2, CDK3, CDK5RAP1, CDK5RAP2, CDKL1, CDKN2C, CDPF1, CDR2, CEACAM19, CEBPD, CEBPE, CEBPG, CELSR1, CENPC, CENPH, CENPK, CENPL, CENPN, CENPT, CENPV, CEP120, CEP135, CEP152, CEP192, CEP20, CEP290, CEP43, CEP44, CEP57L1, CEP78, CEP85, CEP97, CEPT1, CERK, CERS1, CES3, CFAP263, CFAP410, CFAP418, CFDP1, CFL2, CGGBP1, CGREF1, CHAC1, CHAF1A, CHCHD6, CHEK2, CHKB, CHMP5, CHRNB1, CHST14, CHTF18, CHTF8, CIAO2B, CIAO3, CIBAR1, CIRBP, CISH, CIT, CKB, CKLF, CLASP2, CLCC1, CLCN4, CLCN5, CLCN6, CLCN7, CLDND1, CLGN, CLIC3, CLIC4, CLIP2, CLK2, CLTCL1, CLU, CMTM3, CNEP1R1, CNN3, CNOT6L, CNOT8, CNTD1, CNTLN, CNTNAP1, CNTROB, COA6, COCH, COG2, COG6, COG7, COL16A1, COL18A1, COL1A1, COL3A1, COL6A1, COL6A2, COL7A1, COLGALT1, COLQ, COMMD10, COMMD2, COMT, COPB2, COPG1, COPRS, COPS9, COQ10A, COQ5, COQ9, COXFA4L2, CPAP, CPD, CPE, CPM, CPNE2, CPNE7, CPQ, CPS1, CPSF1, CPSF2, CREBRF, CREG1, CRELD1, CRIM1, CRIP2, CRISPLD2, CRKL, CRLF1, CRTAP, CRTC1, CRTC3, CRY1, CRYAB, CRYL1, CRYZL1, CSF1, CSGALNACT2, CSNK1E, CSNK1G1, CSNK1G3, CSNK2A2, CSRP2, CST3, CSTF2T, CTDSPL2, CTHRC1, CTIF, CTSB, CTSK, CTSV, CTU2, CUEDC1, CUL2, CUL7, CUL9, CUTC, CXCL8, CXXC1, CYB5R3, CYB5R5, CYBC1, CYBRD1, CYC1, CYP19A1, CYP24A1, CYP51A1, CYTH2, CZIB, DAD1, DAZAP2, DBF4B, DCAF11, DCAF15, DCAF16, DCAF8, DCBLD2, DCK, DCLK2, DCP1A, DCUN1D4, DCXR, DDHD2, DDIT3, DDX17, DDX47, DDX5, DDX51, DDX59, DEF8, DELE1, DENND6A, DEPDC1B, DESI2, DET1, DEXI, DGAT1, DGCR6, DHPS, DHX38, DIAPH3, DIO2, DIP2A, DIP2C, DIS3L2, DKK1, DKK3, DKKL1, DLX6, DMAC2, DMBX1, DMRTA2, DMXL2, DNAH1, DNAJA4, DNAJB11, DNAJB5, DNAJC14, DNAJC17, DNAJC18, DNAL1, DNAL4, DNASE1L2, DNASE2, DNHD1, DNM1, DNPH1, DOCK1, DOCK6, DOK1, DOK4, DOT1L, DPH3, DPP7, DPP8, DR1, DRAM1, DRAM2, DRC3, DRC9, DSCC1, DSEL, DSN1, DSTYK, DTWD1, DTX3, DTYMK, DUS1L, DUS2, DUSP1, DUSP10, DUSP15, DUSP18, DUSP2, DUSP3, DUT, DVL2, DVL3, DYNC1LI2, DYNLT3, DYRK1A, DYRK3, DZIP3, E2F7, E4F1, EAF1, ECHDC2, ECM1, ECSIT, EDEM1, EDNRB, EEF1D, EFEMP1, EFEMP2, EFHD1, EFS, EIF1B, EIF2D, EIF3D, EIF3G, EIF3H, EIF3L, EIF4A2, EIF4B, EIF4E2, EIF4E3, EIF5A2, ELK4, ELL2, ELMO3, ELMOD2, ELMOD3, ELOVL4, ELP2, ELP5, EMC2, EME1, EMG1, EML1, EML2, EML6, EMP2, ENC1, ENDOV, ENGASE, ENKD1, ENOPH1, ENPP1, ENTPD4, EOGT, EP400, EPB41L2, EPG5, EPOR, ERCC1, ERCC2, ERCC4, EREG, ERG, ERGIC2, ERICH1, ERO1B, ERRFI1, ESCO2, ESD, ESF1, ESS2, ESYT3, ETNPPL, ETS2, EXOC8, EXOSC10, EXOSC7, EXOSC9, EXTL2, F3, FAF2, FAHD2A, FAHD2B, FAM107B, FAM114A1, FAM156B, FAM169A, FAM171A2, FAM177A1, FAM193B, FAM219B, FAM229A, FAM50A, FAM76A, FAM81A, FAM89A, FANCD2, FANCG, FARP1, FARP2, FAT1, FAT4, FBF1, FBLL1, FBLN1, FBLN5, FBRS, FBXL2, FBXO17, FBXO30, FBXO32, FBXO36, FBXO45, FCHSD1, FCSK, FDFT1, FEM1B, FEM1C, FEZ2, FGD1, FGF2, FGFR1OP2, FGFR3, FGFRL1, FHIP2B, FHL1, FHOD1, FIBCD1, FIP1L1, FIRRM, FITM2, FLCN, FLRT2, FLVCR1, FLYWCH1, FLYWCH2, FN1, FN3K, FNDC1, FNDC4, FNIP1, FOSB, FOXC2, FOXF1, FOXJ2, FOXO1, FOXO3, FOXS1, FRA10AC1, FRS2, FST, FSTL1, FSTL3, FTCD, FTO, FTSJ1, FUBP1, FXR1, FXYD5, FZD7, FZD8, G0S2, G2E3, GAA, GABARAP, GABPA, GABPB2, GADD45B, GAL3ST4, GAREM2, GAS2L1, GAS2L3, GATA2, GBP1, GBP2, GBP4, GCAT, GCNT1, GDI1, GDPD1, GDPD3, GEM, GEMIN2, GEMIN8, GFER, GFOD1, GGA1, GGA3, GGH, GGT1, GINS1, GINS4, GIPC3, GJC1, GK, GLB1, GLI4, GLP2R, GLT8D1, GM2A, GMEB1, GMFB, GMPPA, GNA13, GNA15, GNAZ, GNB3, GNB4, GNB5, GNL2, GNPAT, GNPDA1, GNPDA2, GNRH1, GOLGA3, GOLGA4, GOLGA5, GOLGA7, GOLM2, GOLT1B, GOPC, GORASP1, GPALPP1, GPATCH2L, GPATCH3, GPBP1L1, GPC1, GPC4, GPKOW, GPN3, GPR156, GPR157, GPR176, GPR180, GPR27, GPR3, GPRIN2, GPSM1, GPX7, GRAMD1B, GRAMD1C, GRINA, GSDMB, GSDMD, GSS, GSTT2, GTF2H2C, GTPBP1, GTPBP3, GUCA1B, GZF1, H1-0, H1-10, H2AJ, H2AZ1, H6PD, HABP4, HACE1, HACL1, HACL2, HAGH, HAGHL, HAPLN3, HAS2, HAUS2, HAUS4, HAUS5, HAUS8, HAX1, HCFC1R1, HCN2, HDAC4, HDAC6, HDLBP, HEATR5A, HECA, HERC3, HES4, HEXA, HEXB, HEXD, HHAT, HIC2, HIGD2A, HIPK1, HIRIP3, HIVEP1, HLTF, HMG20B, HMGB3, HMGCR, HMGCS1, HMGN4, HMGXB3, HMGXB4, HMOX1, HNRNPA0, HNRNPA3, HNRNPH1, HNRNPH3, HOMER3, HOXB9, HOXC10, HOXC11, HOXC13, HOXC5, HOXC9, HPS3, HPS4, HRH1, HS3ST3B1, HSBP1, HSD17B1, HSD17B6, HSD17B8, HSD3B7, HSDL1, HSF1, HSF2, HSPA13, HSPA8, HSPB8, HSPBAP1, HSPG2, HTR2C, HTRA1, HUNK, HYAL2, HYAL3, HYPK, IBA57, IBTK, ID1, ID2, ID3, IDH2, IDI1, IDS, IER3IP1, IFI27L1, IFT122, IFT140, IFT172, IFT20, IFT27, IFT43, IFT57, IGF1, IGF1R, IGF2BP3, IGFBP4, IGFBP5, IGFBP7, IGFBPL1, IGIP, IGSF3, IKZF4, IL11RA, IL13RA1, IL13RA2, IL17RA, IL17RB, IL17RC, IL1RAP, IL20RA, IL27RA, IL2RG, IL4R, IL6R, ILF3, IMPA1, ING5, INHA, INKA2, INPP5E, INSIG1, INTS14, INTS2, INTS8, IQGAP2, IQGAP3, IQSEC1, IRF2BP2, IRGQ, IRS1, IRX2, IRX5, ITGA1, ITGB1, ITGB3BP, ITPR1, ITPRIPL2, JAG1, JAM2, JDP2, JMJD7-PLA2G4B, JMJD8, JOSD1, JPH1, JRK, JUN, KANK1, KANK2, KANK3, KANSL1L, KANSL2, KAT2A, KAT2B, KAT8, KATNAL1, KATNBL1, KATNIP, KBTBD7, KCNA7, KCNAB2, KCNG1, KCNH3, KCNJ12, KCTD13, KCTD15, KCTD6, KDELR3, KGD4, KHNYN, KIAA0040, KIAA0753, KIAA0930, KIAA1143, KIF14, KIF18B, KIF21B, KIF22, KIF26A, KIF5B, KIF7, KIFC3, KIZ, KLC4, KLF11, KLF13, KLF17, KLF2, KLF7, KLHL11, KLHL12, KLHL15, KLHL17, KLHL24, KLHL27, KLHL28, KLHL36, KLHL42, KNL1, KPNA6, KRAS, KREMEN1, KRI1, KRT14, KRT7, KRT81, KRT86, KYAT1, KYNU, L3HYPDH, LAMB2, LAMC3, LAMP2, LAMTOR5, LARP1B, LARP6, LARP7, LAS1L, LATS1, LATS2, LAYN, LCA5, LCAT, LCORL, LDAF1, LDLR, LDLRAP1, LEPR, LGALSL, LGI4, LGMN, LGSN, LHX2, LHX5, LIG3, LIMA1, LIN37, LIN52, LIN9, LIX1L, LLGL1, LMAN1, LMCD1, LMO4, LNP1, LONRF1, LOXL2, LPAR2, LPCAT4, LPGAT1, LPIN2, LRAT, LRIG3, LRP1, LRP12, LRP8, LRRC14, LRRC23, LRRC3, LRRC57, LRRC75B, LRRC8E, LRRN2, LRSAM1, LSM11, LSM14B, LSM7, LTAP1, LTB4R, LTBP2, LUC7L, LVRN, LYPD6, LYRM7, LYSET, LYSMD1, LYSMD3, LZTR1, MACROD1, MAD2L1, MAD2L2, MAF, MAFA, MAFF, MAFG, MAFK, MAGED2, MALT1, MAN1C1, MAN2A1, MAN2B1, MAN2C1, MANEA, MAP1A, MAP1LC3A, MAP2, MAP2K2, MAP2K3, MAP2K6, MAP3K12, MAP3K6, MAP6D1, MAP7, MAPK12, MAPK3, MAPK8, MAPK9, MAPT, MARCOL, MARF1, MARK1, MARVELD1, MAST3, MATCAP1, MATR3, MBD1, MBD3, MC1R, MCEE, MCL1, MCM8, MCOLN1, MCRIP1, MCTP1, MCTP2, MDM4, ME1, MECR, MED1, MED12, MED18, MED21, MED23, MED24, MED4, MEF2D, MEIOB, MESP2, METRN, METTL14, METTL18, METTL22, METTL25B, METTL4, MEX3B, MFAP3, MFF, MFGE8, MFSD12, MGAT1, MIA2, MIA3, MIB1, MICAL1, MICALL2, MID1IP1, MIEF1, MIGA1, MIIP, MILR1, MINAR1, MIS12, MISO1, MKNK2, MKRN2, MLH3, MLLT11, MLLT6, MLST8, MMAB, MMACHC, MMP14, MMP15, MMRN2, MOB1B, MOCOS, MON1B, MORF4L1, MORF4L2, MORN4, MOSMO, MOSPD2, MPG, MPHOSPH6, MPND, MPV17L2, MRAS, MRC2, MRI1, MROH1, MROH6, MRPL38, MRPL39, MRPL46, MRPL55, MRPS15, MRPS18B, MRPS27, MSANTD4, MSC, MSI2, MSL1, MSLN, MSMO1, MSX1, MT-CO2, MT-ND5, MT1F, MT2A, MTARC1, MTBP, MTCL1, MTERF2, MTFMT, MTHFD2, MTMR11, MTMR3, MTMR9, MTPAP, MTR, MTRF1, MTRFR, MTSS1, MTSS2, MTX1, MTX3, MUS81, MUSTN1, MVD, MVK, MXD3, MYDGF, MYG1, MYLK, MYO5B, MYO9A, MYOM1, MYSM1, MZT1, N4BP2L2, N4BP3, NAA38, NAE1, NAGA, NAGLU, NANP, NAP1L1, NAPRT, NAV2, NCAPH2, NCBP3, NCKAP5, NCR3LG1, NDE1, NDEL1, NDFIP1, NDUFA10, NDUFA11, NDUFB4, NDUFS4, NDUFS5, NDUFS6, NDUFS7, NECAP1, NECTIN3, NEK2, NEK4, NEK7, NEMF, NEMP1, NES, NEURL1B, NEUROG2, NEXMIF, NF2, NFATC1, NFATC2, NFATC3, NFIX, NFKBIZ, NGEF, NGLY1, NID1, NINJ2, NIPA1, NISCH, NKIRAS1, NKTR, NKX1-2, NKX3-2, NKX6-1, NLGN2, NLGN3, NME6, NOAZFP, NOG, NOL12, NOP53, NOSIP, NOTO, NOTUM, NPC1, NPC2, NPEPL1, NPHP4, NPIPA1, NPR1, NPR3, NPRL2, NPTX1, NPTXR, NPW, NPY4R, NR2C2AP, NR2F2, NR4A1, NR4A2, NR4A3, NRAS, NRBP2, NRGN, NRTN, NSMAF, NSMCE2, NSUN4, NSUN7, NT5DC2, NT5DC3, NT5M, NTAQ1, NTHL1, NTN4, NTN5, NUAK1, NUDCD2, NUDT11, NUDT15, NUDT16, NUDT17, NUDT6, NUFIP2, NUP107, NUP37, NUP43, NUP85, NUPR1, NUSAP1, NXPE3, OBSCN, OCEL1, OCRL, ODF2, OGFOD2, OGFOD3, OGFRL1, OLFML2A, ORAI1, OSBPL1A, OSBPL6, OSBPL8, OSGEPL1, OSGIN1, OSGIN2, OSTC, OSTM1, OTUD3, OTULIN, OTX1, OVGP1, OXR1, OXTR, P2RX4, P2RX7, P3H1, P3H3, P4HTM, PACC1, PACS2, PACSIN2, PALLD, PALM, PALM3, PAN2, PANK3, PANK4, PAPLN, PAQR3, PAQR6, PARD6G, PARP2, PATL2, PBX4, PCBP3, PCBP4, PCED1A, PCED1B, PCGF3, PCID2, PCIF1, PCK2, PCMTD1, PCNX4, PCSK9, PCYOX1L, PDCD6IP, PDCD7, PDE1A, PDE4A, PDE4D, PDE4DIP, PDE6D, PDE8A, PDE8B, PDE9A, PDIA5, PDLIM7, PDP1, PDP2, PDPR, PEAK1, PEDS1, PELP1, PENK, PER1, PET100, PEX11A, PFAS, PFDN2, PFDN4, PFKFB2, PGAP3, PGGT1B, PGM3, PGP, PGRMC2, PHACTR2, PHC1, PHETA2, PHF1, PHF11, PHF13, PHF20, PHF6, PHF7, PHGDH, PHKA2, PHKG2, PHLDA1, PHLDB2, PHYHIP, PHYKPL, PI4KA, PIAS3, PIAS4, PID1, PIDD1, PIEZO1, PIF1, PIGK, PIGL, PIGU, PIGZ, PIK3R1, PIK3R4, PIM3, PIP4P2, PIP5K1C, PIPOX, PIR, PITPNC1, PITPNM2, PITPNM3, PJA2, PKD1, PKN3, PLBD2, PLCB2, PLCD1, PLCG1, PLCG2, PLD6, PLEC, PLEK2, PLEKHA2, PLEKHA5, PLEKHF1, PLEKHG2, PLEKHG4, PLEKHH2, PLEKHN1, PLEKHO1, PLEKHO2, PLGRKT, PLLP, PLS3, PLSCR1, PLSCR4, PLXND1, PM20D2, PMAIP1, PMF1, PMFBP1, PNISR, PNN, PNPLA3, PNPLA6, POC1A, PODNL1, POFUT2, POFUT4, POGLUT2, POGZ, POLB, POLD3, POLDIP3, POLG, POLR1H, POLR2C, POLR2M, POLR3D, POLR3G, POLR3GL, POMGNT1, POPDC1, POU6F1, PPARA, PPIH, PPIL4, PPM1F, PPM1H, PPM1K, PPM1M, PPOX, PPP1R12A, PPP1R15A, PPP1R15B, PPP1R2, PPP1R3F, PPP1R7, PPP2R3B, PPP2R3C, PPP2R5D, PPP3CA, PPP3CB, PPT1, PPWD1, PRC1, PRDM15, PRDM6, PRDM8, PRDX4, PREX1, PRIMA1, PRKAB2, PRKCD, PRKD1, PRKX, PRMT7, PRNP, PROCA1, PROS1, PROSER3, PRPF38A, PRPF38B, PRPF40B, PRPF6, PRPF8, PRPH, PRPS2, PRPSAP1, PRRC1, PRRG1, PRRT2, PRRX2, PRSS27, PRSS53, PRX, PSIP1, PSMD7, PSME1, PSME3IP1, PSMG1, PSPN, PTAR1, PTCD2, PTCH2, PTGS2, PTK7, PTMS, PTOV1, PTP4A1, PTPDC1, PTPN14, PTPN2, PTPN21, PTPN23, PTPRA, PTPRQ, PTPRS, PTTG1, PXDC1, PXYLP1, PYCR1, PYCR2, PYGO1, QKI, QRICH1, QSOX2, QTRT1, QTRT2, R3HDM2, R3HDM4, RAB11B, RAB11FIP3, RAB12, RAB18, RAB22A, RAB23, RAB24, RAB27A, RAB27B, RAB28, RAB29, RAB2B, RAB33B, RAB3D, RAB40C, RAB42, RAB7A, RAB9A, RABL2A, RABL2B, RACK1, RAD1, RAD21, RAD23A, RAD51AP1, RAD54B, RAE1, RAF1, RALGPS1, RANBP3L, RANGRF, RAPH1, RASD1, RASSF8, RBBP9, RBL2, RBM12, RBM12B, RBM39, RBM43, RBM5, RBMS3, RBP7, RBPJ, RBPMS2, RBSN, RCAN1, RCBTB1, RCBTB2, RCCD1, RCN2, RDH11, RECQL, RECQL5, REEP2, RELL1, RERE, RESF1, RETREG2, REXO1, RFC4, RFNG, RFT1, RFX2, RGL1, RGP1, RGS11, RGS12, RGS2, RHBDD1, RHBDF1, RHBDL1, RHBDL3, RHEBL1, RHOBTB2, RHOBTB3, RHOQ, RHOT2, RIC8B, RILPL1, RIMS3, RIPOR1, RIT1, RLF, RLIG1, RLIM, RMP64, RNASEH2A, RND3, RNF111, RNF112, RNF123, RNF150, RNF157, RNF166, RNF168, RNF182, RNF19A, RNF208, RNF215, RNF220, RNF24, RNF44, RNF6, RNFT2, RNGTT, RNMT, RNPEPL1, RP2, RPAP1, RPGRIP1L, RPL15, RPL21, RPL24, RPL26, RPL32, RPL34, RPL35A, RPL36, RPL36A, RPL37, RPL37A, RPL5, RPL9, RPRD1A, RPS12, RPS15, RPS15A, RPS27, RPS29, RPS3A, RPS6, RPS8, RPUSD3, RRAD, RRAGC, RRAS, RRBP1, RSAD1, RSBN1, RSL24D1, RSPH3, RSPO3, RTCB, RTL10, RTN4R, RTP3, RUMY1, RUMY2, RUNX3, RUSC2, RUSF1, RWDD2A, S1PR2, S1PR3, SAA1, SACK1B, SACM1L, SACS, SALL4, SAMD1, SAMD11, SAMD5, SAPCD2, SAR1B, SAT1, SAT2, SATB2, SAXO4, SAXO6, SBF1, SC5D, SCAMP3, SCAMP4, SCARA3, SCARB2, SCARF2, SCD5, SCML2, SCNM1, SCOC, SCRN2, SDR16C5, SEC13, SEC22C, SEC23A, SEC24C, SEC24D, SEC31A, SEC62, SECISBP2L, SEL1L3, SELENOK, SELENON, SEMA3F, SEMA4G, SEMA6C, SEMA7A, SENP5, SEPTIN3, SEPTIN5, SEPTIN8, SERINC5, SERPINA1, SERPINB9, SERTAD4, SESTD1, SETD4, SETD5, SETDB2, SF3A2, SFI1, SGCB, SGK1, SGMS1, SGPP1, SGSM3, SGTB, SH2B1, SH2B3, SH2D5, SH3BP5, SH3BP5L, SHARPIN, SHE, SHISAL2A, SHMT2, SIK1, SIKE1, SIN3B, SIRAL2, SIX1, SKI, SKIC3, SKIC8, SKIL, SKOR1, SKP2, SLC10A4, SLC12A4, SLC16A14, SLC16A9, SLC19A2, SLC22A17, SLC22A3, SLC22A5, SLC25A17, SLC25A27, SLC25A28, SLC25A30, SLC25A4, SLC25A42, SLC25A6, SLC26A11, SLC26A2, SLC26A6, SLC2A13, SLC30A3, SLC30A7, SLC31A1, SLC33A1, SLC35A5, SLC35H1, SLC37A1, SLC38A3, SLC39A10, SLC39A6, SLC39A9, SLC41A1, SLC41A3, SLC4A3, SLC52A1, SLC6A12, SLC6A16, SLC7A11, SLC7A6OS, SLC9A5, SLX4, SMAD4, SMAD5, SMAD6, SMAD7, SMAD9, SMARCA1, SMARCA4, SMARCB1, SMIM20, SMN1, SMOC1, SMOX, SMTN, SMU1, SNAI1, SNAI2, SNAP29, SNAP47, SNAPC1, SNAPC3, SNAPC5, SNCG, SNED1, SNORC, SNRNP35, SNRNP48, SNTB2, SNX1, SNX2, SNX25, SNX8, SNX9, SOAT1, SOBP, SOCS1, SOCS2, SOCS4, SOCS7, SOWAHD, SPAG1, SPAG9, SPDL1, SPDYA, SPG11, SPG7, SPHK1, SPICE1, SPIDR, SPIN4, SPINK1, SPINK13, SPINK6, SPIRE1, SPNS1, SPOCK3, SPPL2B, SPRED1, SPRED3, SPRY2, SPRY4, SPRYD3, SPSB3, SPSB4, SPTSSA, SPX, SQLE, SQSTM1, SRA1, SRC, SRCAP, SREBF2, SRGAP2, SRGAP2B, SRGAP3, SRP19, SRP54, SRRM1, SRRM2, SRSF4, SRSF5, SS18L1, SSBP4, SSPN, ST3GAL1, ST3GAL3, ST3GAL6, STAC3, STAM, STARD3, STARD5, STARD8, STARD9, STAT5B, STK16, STK17B, STK25, STK38L, STMN1, STPG1, STX11, STX2, STX8, STXBP1, STXBP3, SUCLG1, SUCLG2, SUCO, SUDS3, SUGP2, SUN2, SUSD3, SUSD6, SYCE2, SYDE1, SYNGR1, SYT15, TAB1, TACC1, TAF11, TAF1C, TAF7, TAF7L, TAF9B, TAGLN, TAL1, TAMM41, TANGO2, TAOK2, TAOK3, TARDBP, TARS2, TARS3, TAS2R10, TATDN3, TBC1D16, TBC1D20, TBC1D31, TBC1D8B, TBCCD1, TBCD, TBCE, TBL3, TBX3, TCAIM, TCAP, TCEA2, TCEAL3, TCEAL4, TCEAL9, TCEANC2, TCF3, TCF7, TCHP, TCN1, TCTN2, TDG, TDRKH, TECR, TENT4A, TENT5A, TENT5B, TERF2, TESK2, TEX30, TFAP2C, TFG, TGFB1I1, TGFB2, TGIF1, THAP2, THAP7, THAP9, THBS1, THOC6, THSD4, THUMPD1, THUMPD3, TIGD2, TIGD7, TIMM9, TIPRL, TK2, TKT, TLCD4, TLCD5, TLE2, TLE4, TLL1, TM2D2, TM4SF1, TM4SF19, TM4SF20, TMED1, TMED8, TMEM120B, TMEM121, TMEM145, TMEM161A, TMEM169, TMEM181, TMEM183A, TMEM184B, TMEM192, TMEM200B, TMEM214, TMEM219, TMEM230, TMEM231, TMEM242, TMEM259, TMEM263, TMEM267, TMEM39A, TMEM42, TMEM44, TMEM63A, TMEM65, TMEM81, TMEM8B, TMEM91, TMOD3, TMPPE, TMSB15A, TMSB15B, TMSB4X, TMTC2, TMTC3, TMX3, TNFAIP1, TNFAIP6, TNFRSF10C, TNFRSF11B, TNFRSF13C, TOB1, TOM1, TONSL, TOP1MT, TOP2B, TOP3B, TPBG, TPCN1, TPM1, TPM4, TPST2, TRABD2A, TRAF3, TRAF5, TRAIP, TRIM16, TRIM25, TRIM36, TRIM41, TRIM45, TRIM52, TRIM65, TRIM7, TRIP13, TRIQK, TRMT1, TRMT10B, TRMT11, TRMU, TROAP, TRPC1, TRPS1, TSC1, TSC2, TSEN15, TSHZ1, TSKU, TSLIG3B, TSNARE1, TSPAN12, TSPAN3, TSPAN5, TSPAN9, TSPYL2, TTBK2, TTC21A, TTC31, TTC38, TTC39B, TTC7B, TTLL3, TUBB2A, TUBB3, TUBE1, TUBGCP4, TUBGCP5, TUBGCP6, TUG1, TWSG1, TXNDC15, TXNDC16, TXNIP, TYK2, UAP1, UAP1L1, UBA7, UBALD1, UBALD2, UBASH3B, UBE2D3, UBE2I, UBE2T, UBE2V2, UBN1, UCN, UFM1, ULK2, UNC13D, UNC5CL, UNK, UNKL, UPB1, UPF3B, UQCC2, UQCRC1, USO1, USP11, USP13, USP21, USP30, USP45, USP48, USPL1, UTP23, UTRN, UVSSA, UXT, VAC14, VAMP1, VAMP4, VASH2, VASN, VCF2, VCP, VCPKMT, VHL, VKORC1, VMA21, VPS16, VPS26C, VPS28, VPS36, VPS37A, VPS72, VRK1, WAC, WBP1, WBP11, WBP2, WBP2NL, WBP4, WDFY1, WDR13, WDR18, WDR24, WDR27, WDR41, WDR6, WDR62, WDR83OS, WHRN, WIPI1, WLS, WNT11, WNT3, WRAP53, WRAP73, WSB1, WTIP, WWC2, XAB2, XBP1, XIAP, XKR5, XPC, XPNPEP3, XPOT, XYLT2, YARS1, YBX2, YIF1B, YIPF2, YIPF5, YJU2B, YOD1, YPEL1, YPEL2, YY1, ZBED3, ZBED4, ZBED8, ZBTB11, ZBTB12, ZBTB18, ZBTB39, ZBTB40, ZBTB41, ZBTB46, ZBTB47, ZBTB5, ZBTB6, ZBTB8A, ZC3H11A, ZC3H11B, ZC3H12A, ZC3H12D, ZC3H13, ZC3H18, ZC3H3, ZC3H7B, ZCCHC10, ZCCHC4, ZCCHC9, ZDHHC11, ZDHHC7, ZDHHC8, ZEB1, ZFAND4, ZFC3H1, ZFP2, ZFP3, ZFP36L1, ZFP64, ZFP69B, ZFP90, ZFTRAF1, ZFYVE16, ZFYVE19, ZFYVE28, ZGPAT, ZHX2, ZIC2, ZKSCAN3, ZMAT5, ZMYM1, ZNF136, ZNF140, ZNF174, ZNF18, ZNF22, ZNF225, ZNF230, ZNF24, ZNF248, ZNF25, ZNF250, ZNF251, ZNF263, ZNF266, ZNF275, ZNF276, ZNF280D, ZNF281, ZNF286A, ZNF318, ZNF333, ZNF337, ZNF33A, ZNF341, ZNF354A, ZNF354B, ZNF354C, ZNF362, ZNF37A, ZNF404, ZNF41, ZNF441, ZNF443, ZNF449, ZNF461, ZNF469, ZNF496, ZNF500, ZNF514, ZNF529, ZNF540, ZNF550, ZNF555, ZNF558, ZNF566, ZNF571, ZNF585A, ZNF589, ZNF598, ZNF599, ZNF605, ZNF618, ZNF621, ZNF624, ZNF627, ZNF629, ZNF646, ZNF670, ZNF672, ZNF675, ZNF684, ZNF688, ZNF697, ZNF699, ZNF70, ZNF704, ZNF74, ZNF749, ZNF76, ZNF768, ZNF77, ZNF770, ZNF778, ZNF785, ZNF83, ZNRF3, ZP3, ZRANB1, ZSWIM1, ZSWIM4, ZSWIM6, ZWILCH
